Gene lists read by software from the paper's tables and supplementary files (Rummagene). Names were converted to human gene symbols, whatever the organism studied; row order is not kept.

Genes (9): TFAP2C, WFDC13, ZBP1, WFDC10B, GNAS, CDH26, SPO11, ZNF831, PHACTR3
Column: pgen.1011285.s006.docx-0-Human_gene_name

Genes (335): TAL1, EHF, MTF1, ZNF143, CREB1, NFYB, TEF, HEY2, MSX2, XBP1, TEAD1, ZBTB6, STAT3, ZNF333, SREBF2, FOSL1, SRF, PAX5, SMARCC1, HNF1A, MAFB, ZNF423, HNF1B, JUND, NR5A1, ALX1, IRF8, ZFX, GFI1B, BACH1, NR4A1, POU5F1, VDR, SOX10, SOX15, NR2C1, IKZF1, ATF1, ESRRA, ZNF350, NFIL3, POU3F1, EGR1, GATA2, KLF4, TCF12, PAX6, ZBTB7A, TCF3, RFX3, IRF3, THRA, USF2, HSF1, EGR2, NOBOX, STAT2, MYOG, STAT6, E2F2, CREM, BHLHE40, FOXO1, FOXO3, NKX3-1, MYOD1, NR1I2, FOXP2, EOMES, TCF4, POU3F2, PRDM1, SOX18, DDIT3, ARID3A, NFAT5, PLAG1, FOXM1, NEUROD1, CEBPA, PPARG, SOX17, INSM1, MAF, NFATC4, HOXD13, TCF7, ETS2, CUX1, ELF3, PITX2, ATF3, RARG, POU6F1, MZF1, RFX2, NR0B1, TFE3, POU1F1, JUNB, ESRRB, TFAP2C, LEF1, YY1, STAT4, FOS, MECP2, HOXD4, PBX3, NR4A2, STAT5B, GFI1, NFYA, FOXJ2, NFYC, HOXA10, HOXA13, PPARA, HAND1, TP53, BRCA1, KLF15, NR1H4, BHLHE41, POU2F1, E2F6, CDX2, HOXD9, ZEB1, POU2F2, HLF, LHX3, HOXA7, NR1D1, IRF2, TEAD3, RBPJ, GLIS3, FOXI1, RUNX2, CEBPD, REST, REL, BARX2, MEIS1, NFE2L2, KLF1, NFE2, BATF, E4F1, AHR, NR2F6, RARA, SPIB, E2F3, HOXC6, HOXA9, SRY, ENO1, MEIS2, KLF3, FOSL2, NKX2-8, HIF1A, FOXF2, MAFG, E2F1, HOXB6, ESR1, CEBPZ, HOXA1, SMAD1, GLI3, TFDP1, RXRA, CDX1, FEV, FOXO4, ETV4, RUNX3, BMAL1, SREBF1, TGIF1, HINFP, NR1H2, RORC, HOXB1, FOXD3, ETS1, SMAD4, HNF4G, WT1, NR2F1, RXRB, CBFB, HIC1, FOXA2, IRF1, MAX, TFAP2A, ATF5, TBXT, NR3C1, STAT1, AR, PRRX2, IRF7, MEF2C, MAFA, GATA3, ESR2, ZNF219, CEBPB, NR1I3, ELF5, TCF7L2, PGR, KLF6, NHLH1, MYB, PAX2, PLAGL1, GCM1, CRX, ELK1, ZBTB7B, VSX2, NKX2-5, MITF, NKX2-2, RXRG, EBF1, SMAD2, MYCN, MECOM, GLI2, SP1, FOXC1, NFATC3, ONECUT1, USF1, CEBPG, GABPA, STAT5A, FOXD1, JUN, MAFK, ARNT, HES1, SOX9, MYF6, HOXB8, FOXF1, EGR4, TP63, RORA, ZFHX3, ZBTB33, OTX1, NFATC2, ISL1, GATA1, HIVEP1, TFAP2B, RFX1, HNF4A, ATF6, TBP, LHX2, ZNF148, TFEB, FOXA3, GLI1, NR5A2, SOX2, FOXJ3, CEBPE, SOX5, ONECUT2, PKNOX1, HOXD10, ZBTB4, TBX5, RUNX1, ZIC3, E2F5, RARB, DLX3, NKX3-2, NR2E3, FUBP1, NFKB1, E2F4, FOXQ1, NR2F2, THRB, RELA, MBD2, EPAS1, MYC, IRF4, EGR3, TFAP4, GATA6, NFE2L1, ZNF384, MEF2A, GATA4, NRF1, SNAI2, TEAD4, HMGA1, BCL6, POU4F2, ELF2, HOXB7, HOXA5, ERG, ZBTB18, DBP, BPTF, PDX1, ELK4, FOXA1, CXXC1, RREB1, FOSB, SP3, SOX4, NR6A1, ZIC1, ELF1, PBX2, OTX2, NFATC1
Column: pgen.1011285.s008.xlsx-Sheet1-Unnamed_10

Paper: PMC11182536
